Source: Rummagene, which extracts columns of genes from supplementary tables. Genes are given as human symbols even where the study used another organism, and not in the table's order.

Genes (5): SLC1A4 GAPDH TBP SLC5A1 SLC6A19
Column: main.nxml-Table_4-Gene

Genes (5): SLC6A19 SLC1A4 SLC5A1 SLC3A1 SLC6A14
Column: main.nxml-Table_4-SLC

Paper: PMC12018188
